Gene lists read by software from the paper's tables and supplementary files (Rummagene). Names were converted to human gene symbols, whatever the organism studied; row order is not kept.

Genes (10): BBS9, C12orf57, C2, C3, C4A, C5, C6, C7, C9, SUPT20H
Column: mmc1.docx-0-Atom2_1

Genes (11): BBS9, C12orf57, C2, C3, C4A, C5, C6, C7, C9, PLAC8, SUPT20H
Column: mmc1.docx-1-Atoms_5

Genes (10): C12orf57, C2, C3, C4A, C5, C6, C7, C9, PLAC8, SUPT20H
Column: mmc1.docx-2-Atoms

Genes (9): C12orf57, C2, C4A, C5, C6, C7, C9, PLAC8, SUPT20H
Column: mmc1.docx-2-Atoms_2

Paper: PMC8520729
